Paper: PMC12480912
Gene lists read by software from the paper's tables and supplementary files (Rummagene). Names were converted to human gene symbols, whatever the organism studied; row order is not kept.

Column: 41467_2025_63610_MOESM1_ESM.pdf-110-Unnamed_1
Genes (5): MMP12 CXCL11 CCL3 CXCL12 HGF

Column: 41467_2025_63610_MOESM1_ESM.pdf-122-Unnamed_0; 41467_2025_63610_MOESM1_ESM.pdf-123-Unnamed_0
Genes (45): IL7 TNF IL4 CCL19 IL10 TSLP CSF3 IL18 FLT3LG EGF IL13 IL6 IL27 IL17F CXCL8 CCL8 MMP1 CCL4 IL2 CXCL9 CSF2 CCL3 TGFA IFNG TNFSF12 IL1B CSF1 IL33 IL15 CCL7 OSM CXCL10 HGF IL17A OLR1 MMP12 CXCL11 TNFSF10 CCL2 IL17C CCL13 CCL11 LTA CXCL12 VEGFA

Column: 41467_2025_63610_MOESM3_ESM.xlsx-Supplementary_Data_1-Unnamed_2; 41467_2025_63610_MOESM3_ESM.xlsx-Supplementary_Data_1-Unnamed_3; 41467_2025_63610_MOESM3_ESM.xlsx-Supplementary_Data_1-Unnamed_9; 41467_2025_63610_MOESM3_ESM.xlsx-Supplementary_Data_1-Unnamed_10; 41467_2025_63610_MOESM8_ESM.xlsx-Fig4a-Assay; and 13 more
Genes (36): CXCL11 CCL19 VEGFA CXCL10 IL17A LTA CSF2 TGFA CXCL8 CCL2 TNFSF10 CSF1 CXCL9 CCL8 TNFSF12 FLT3LG CXCL12 CSF3 MMP1 CCL13 EGF IL17C IL33 TNF OSM IL15 CCL11 IL18 IL17F IL7 IL6 CCL3 HGF CCL4 MMP12 OLR1

Column: 41467_2025_63610_MOESM8_ESM.xlsx-Fig4e_MW_2group-variable
Genes (23): CCL3 CSF1 TNFSF12 IL33 CCL8 IL17A FLT3LG VEGFA HGF CXCL10 CXCL12 CSF3 CCL4 MMP1 IL7 TNFSF10 CXCL9 CCL2 CSF2 EGF CCL19 IL18 LTA

Column: 41467_2025_63610_MOESM8_ESM.xlsx-Fig6a_sp-assay1
Genes (5): CCL8 CXCL8 IL17F EGF LTA

Column: 41467_2025_63610_MOESM8_ESM.xlsx-SuppFig7f_trimStats-assay2
Genes (9): CXCL9 CCL19 CXCL10 IL17C CXCL12 CXCL11 CCL3 CCL2 CCL4

Column: 41467_2025_63610_MOESM8_ESM.xlsx-SuppFig8e_trimStats-assay2
Genes (23): CCL19 CXCL12 TGFA EGF OSM CXCL8 IL15 FLT3LG TNFSF12 CXCL10 CCL11 MMP12 CCL3 VEGFA OLR1 CSF1 CCL2 HGF CXCL11 CXCL9 IL7 CCL4 TNF

Column: 41467_2025_63610_MOESM8_ESM.xlsx-Supp_Data_2-Supplementary_Data_2; 41467_2025_63610_MOESM8_ESM.xlsx-Supp_Data_3-Supplementary_Data_3
Genes (37): IL7 IL15 MMP12 CCL2 OSM CCL8 CCL19 CCL3 HGF IL17A TGFA IL6 MMP1 IL33 VEGFA CXCL8 CSF3 TNFSF12 EGF CSF1 CCL4 IL17C TNFSF10 ID1 CXCL10 IL17F LTA FLT3LG CXCL11 OLR1 CCL11 TNF CSF2 IL18 CCL13 CXCL12 CXCL9
